Paper: PMC7315333
Source: Rummagene, which extracts columns of genes from supplementary tables. Genes are given as human symbols even where the study used another organism, and not in the table's order.

Column: main.nxml--Critical_gene_s
Caption: these deletions are <2 Mb in size. There are several, clinically recognized, microdeletion syndromes (**Table 21.3**)  Common constitutional microdeletion syndromesUnknownUBE3AKAL1LIS1SNRPNRAI1NSD1STSTUPLE1 (HIRA)ELN
Genes (8): RAI1, UBE3A, STS, PAFAH1B1, NSD1, SNRPN, ANOS1, ELN
